Paper: PMC6934769
Gene lists read by software from the paper's tables and supplementary files (Rummagene). Names were converted to human gene symbols, whatever the organism studied; row order is not kept.

Column: 41598_2019_Article_56473.nxml--Mutation
Caption: In total, we identified 10**3**  Number of detected mutationsABL1AKT1ALKAPCARID1AATMATRBAP1BRAFBRCA1BRCA2CCND3CDKN1BCDKN2ACREBBPEGFRERBB4FGFR1FGFR3FGFR4GNAQIDH1IGF1RIDH2KDRMAFMLH1MRE11AMTORNF1NOTCH1PDGFRAPIK3CAPIK3CBPIK3R1POLEPTCHPTENPTPN11RAD51CRB1RETSLX4SMAD4SMARCB1SMOSTK11TERTTP53TSC2VHLTotal
Genes (51): ABL1 AKT1 ALK APC ARID1A ATM ATR BAP1 BRAF BRCA1 BRCA2 CCND3 CDKN1B CDKN2A CREBBP EGFR ERBB4 FGFR1 FGFR3 FGFR4 GNAQ IDH1 IDH2 IGF1R KDR MAF MLH1 MRE11 MTOR NF1 NOTCH1 PDGFRA PIK3CA PIK3CB PIK3R1 POLE PTCH1 PTEN PTPN11 RAD51C RB1 RET SLX4 SMAD4 SMARCB1 SMO STK11 TERT TP53 TSC2 VHL
